Paper: PMC9664052
Gene lists read by software from the paper's tables and supplementary files (Rummagene). Names were converted to human gene symbols, whatever the organism studied; row order is not kept.

Column: 40001_2022_865_MOESM9_ESM.xlsx-Sheet1-Unnamed_1
Caption: we analyzed the regulatory connectivity network between TFs, miRNAs, and common DEGs. We found 6**9**  Additional file 9: Table S8. TFs-DEGs interaction network parameters
Genes (127): BCL3, E2F6, SP1, TP63, CREB5, TFAP2C, HNF1B, PADI4, CD274, CSF3, HOXA5, NRF1, REL, RUNX2, FOXF2, NR2C2, NR4A3, GATA2, NKX3-2, SDC4, MYH11, MAP3K8, CREB1, EGR1, NFIC, PRRX2, FOS, YY1, FOXD1, RTP4, SLC11A1, ZNF354C, NFYA, GIMAP2, PTGS2, FOXA1, PTX3, NR2F1, MMP19, TP53, SREBF2, NFE2, HNF4A, IRF2, PRDM1, MT1A, RAB26, NKX3-1, NFKB2, KLF5, CCL20, MAFF, PDX1, ARNT, CH25H, POU2F2, SRF, MEF2A, C5AR1, BRCA1, ZC3H12A, HIVEP1, ANXA9, IL1B, GEM, SOX5, CEBPB, TEAD1, TFAP2A, PROK2, SRY, ELK1, GADD45B, SERPINB9, ATF3, IFIT2, GATA3, E2F1, BACH2, JUN, SREBF1, NCOA7, ELK4, TGFB3, ARID3A, S100P, ADAMTS4, HINFP, IER3, SOX17, SOCS1, NFKB1, RELA, HBEGF, EN1, STAT1, PAX2, NR3C1, JUND, SOCS3, USF1, USF2, FEV, ESR1, KIF22, HAS2, FOXI1, PPP1R15A, LIF, PLAUR, FOXL1, BCL2A1, SPIB, SOX10, APOBEC3A, MAX, PRRX1, PPARG, RGS16, PNRC1, FOXC1, IRAK3, TNFAIP6, IL6, STAT3, NFATC2, KLF11

Column: 40001_2022_865_MOESM2_ESM.xlsx-Sheet1-Table_S1_Differentially_expressed_genes_for_COVID-19
Caption: Additional file 2: Table S1. Differentially expressed genes for COVID-19
Genes (940): RBAK, CPNE5, RNMT, TNFRSF1B, MATCAP2, BCL10, TM7SF2, CLEC7A, FGD6, TRIM22, HAND1, ANGPT2, KDM6B, FREM2, CEACAM1, BTG1, NMI, ZNF830, COL2A1, ZNF484, ZNF654, ABTB2, C1orf159, PPFIA4, H4C9, STAT1, GLYCTK, WAS, MALL, C3orf38, LBP, MFAP4, CLEC4D, NXT2, CXCR4, EIF2AK2, ZNF12, CCDC159, CEP350, LAMP3, ZNF267, YAF2, LY75, TET3, AGBL3, KCNE1, MRPL54, ARID4B, ANXA9, TIPARP, CSRNP1, ZNF92, AEBP2, ZDHHC24, CCDC116, CYP1B1, LPAR6, UBD, TAL2, KLF10, MIA2, PLD6, S1PR1, SIVA1, HERC5, LY96, CEP85L, NDUFS8, FAM13A, DGCR6, MAP3K8, DLX2, BBC3, ACTN2, PKIB, BST2, ATP6V1G2, PLAC8, OAS2, COMMD4, RB1CC1, TRAF1, CD80, GTPBP2, HIVEP3, STAT4, IRF1, NKX3-1, GCHFR, USP43, ICOSLG, ITGB3, GPBP1, IL12A, SOCS4, NAV3, IFIT1, MAL, NR4A3, CXCL10, MMRN2, SMNDC1, RBM43, ISG20, S100A13, IL32, RASGRP1, CCL19, CCNT2, MICOS13, CRELD2, ROMO1, HAUS7, MYH3, PER3, VEZF1, ZNF14, C21orf58, CCN1, ETV6, PHF11, S100P, DCLK3, MTHFD2, PSMB9, PEX11G, LTB, PGP, ZNF764, LAMTOR4, CYTH4, RIGI, HELZ2, EPM2AIP1, PIK3R5, FGF18, APOL6, ADAM32, ZNF641, DYNLT2, TLK2, ZNF845, LILRA5, MIER1, CD200R1, FCGBP, ANKRD49, YOD1, IFRD1, FOXN2, SAMD9L, PTGS2, IFI35, PER2, LMO2, FSD1L, ACTA2, ZSCAN12, MZT2B, CASP4, RBBP6, MARCKS, IFNL3, ZNF593, SP140L, HP, G6PD, EREG, IL18BP, FAM78A, APOL3, VCAM1, LAGE3, LDHAL6B, POU2AF1, FOXJ1, LIF, ENDOG, SPINK7, STX11, HSH2D, ZNF778, MAP3K13, ETV2, ICAM1, SYCE1L, CDKN1B, MXD3, PTPRCAP, PPP1R15A, RIOK3, MS4A7, TANK, PADI4, SLC15A3, BATF2, RSRC2, THY1, COL21A1, COL9A2, MED26, IL1A, TSPO, COX7A1, LRCH2, ZNFX1, NCF1, CCDC71L, EFNA1, NRIP1, CCL5, CCDC144A, MMP25, DYNC2I2, PHB1, IKZF5, SECTM1, GRK7, SLC17A8, ANKAR, MPST, CCDC85B, ZNF292, NR1D1, TPGS1, PPM1D, GPR141, RLIM, UPK3B, GBP2, NFAT5, GPR156, ISG15, TRIM21, THUMPD2, GBP4, CTSE, SAA4, CD68, SGCA, MAP1LC3B2, SDC4, LGALS9, CCR6, PNRC1, HR, LILRA6, FOS, SOCS1, NFE2, RNASEK, BTAF1, TNS1, IFNL1, HAS2, NLRP12, CATSPERD, ABI3BP, KRT4, EBP, FEM1C, TGFB3, CDH5, C6orf58, NFAM1, DDX60, WNT9A, ZNF460, BCL2L14, APOBR, CD83, RLF, PCK1, ZC3H11D, AURKAIP1, KCNJ2, IFI44L, CFLAR, COLEC12, IL4I1, EXOSC4, SKIL, NFKBIA, SLAMF7, SAA1, ROBO4, OAS1, LPA, H4C11, ASPSCR1, COMTD1, GOLGA6B, SLX9, MIER3, SRSF12, NLRP3, NFE2L3, PLSCR1, PCF11, DCP1A, NIBAN1, ZFP37, TINAG, ABHD14A, SLC6A13, COPE, BCL3, DNAH17, ZNF627, SLC30A1, CHD2, METRN, MED1, IGSF6, SAA2, GBP3, H4C5, COL6A3, APLN, MED13, PROM1, LGALS2, ADM2, TNNI1, CXCL16, FGF19, IL15RA, C5AR1, XAF1, HCST, EIF1B, GUCA1B, MEFV, CD274, PTGER4, TNFSF14, BOP1, MLKL, PPP1R15B, GPR142, SLC34A2, SF3B5, USPL1, CCDC81, GPR84, SLCO5A1, TNFSF10, HSPBP1, CDHR5, GIMAP8, AP2S1, MVK, BACH2, SMCHD1, ZNF567, DDX60L, ABL2, DPM3, CMPK2, MCTP1, GADD45B, H2AC13, ANKRD33B, HBP1, CCL18, SP110, IL23A, TNFAIP3, KPNA5, ZBP1, TET2, PARP12, WDR18, SAMSN1, ADM, HYCC2, RELB, GNA14, SLC11A1, KCNAB1, TMEM160, UPB1, EDNRA, C11orf96, NDUFB11, NFIL3, PPP4R4, MVD, TRAPPC5, NPW, TNFSF13B, BCL7C, IRAK2, NHLH1, PPM1K, GTF2B, SERPINA10, NUDT1, SLC5A5, VMO1, IRF9, USP15, ARL5B, ZNF669, CXCL11, ZBTB6, ZNF184, UBE2S, RASGEF1B, MOBP, PARD6B, DTYMK, HBB, GNA13, BEST2, KIAA1755, SENP7, TMEM175, SRM, XRN1, TMEM71, CPEB4, BEST1, IRF8, LRIT3, HAVCR2, DHRS2, ZC3H12C, B3GNT5, TEX29, BIRC3, FNIP1, TNFAIP8, SURF2, N4BP3, CPN1, MYSM1, FGD5, MT1A, NFKBIE, GATA6, MEX3C, RAPGEF4, ZKSCAN8, RSAD2, HDX, ANKRD12, CASP5, PTX3, ZNF211, TUBB4B, H2AC15, MAP3K6, GIMAP4, REPS2, ACAN, EID2B, PLAAT2, UBE2W, CD33, PLCL2, ATF3, EPHX1, UBE2L6, LAT2, RRH, STC2, TDRD7, ZNF254, H2BC14, ZNF217, SUMO4, MDM2, ZNF281, MX1, ZBTB43, PKIA, SYNGR4, APOBEC3A, RPS9, BCL2A1, MUC4, BGN, FCGR3A, IFIT3, DPEP1, EAF1, COLEC11, GAPT, ZNF77, MYH11, DRC12, CCDC174, NID1, CNFN, IGFBP6, MMP19, SHFL, ZNF596, H3C6, RYBP, PRDM1, CLEC1A, PRADC1, CREBRF, SERTAD2, USP18, ALKBH7, ZNF121, ANKRD31, OSM, CLEC2B, C12orf57, ALDH1L2, ZNF708, COXFA4L3, MEP1B, IFI44, NRGN, KLK14, KIF22, ZNF57, HABP2, CXCL3, HIVEP1, CMYA5, JUN, NFKB1, JMY, CPEB2, DTX3L, RIPK2, RABEP2, H4C12, KCNT2, SELENBP1, PKP3, OASL, SERPINB9, RUFY4, PIGA, AGPAT2, C3, NTHL1, IRAK3, PLVAP, PIK3AP1, NAMPT, STAT2, PLSCR2, CD320, AGR2, WEE1, P2RX1, GTPBP6, GIMAP2, EGFL7, B4GALNT2, REL, NME3, SDF2L1, OAS3, MMP8, H2BC18, PRODH, FDCSP, SOCS3, ZNF615, ETV7, ZC3HAV1, LILRB3, CISD3, CCDC85A, PIN1, MAFF, SLFN5, RASGRP3, ZNF711, CLEC4A, CREB5, H2BC21, PER1, ARHGAP6, PDGFB, DCAF4L1, AEBP1, SLC25A10, RHOH, ZNF222, CYBB, MMAB, ZNF776, DHRS4, PLEKHF2, VEGFA, GJB1, NHERF2, SAMHD1, RBP7, PYY, PDK1, TGM2, ZBTB10, IFI6, KDM6A, NFKBID, MMP9, ICAM5, CSF3, EFNA3, AEN, TRIM38, SNIP1, H2AX, CHAC1, IGLL5, C22orf23, INO80D, DHX58, KIF12, ZNF23, ARRDC3, PEBP4, SPOCK3, STAT5A, ZC3H12A, DUOXA2, CCNT1, CXCL6, AMOTL2, TECR, SLC66A2, LAP3, GTPBP1, PROK2, SOX9, PARP14, PCDHGA9, ADH1B, CXCL12, PMAIP1, TF, C9orf72, CCNL1, SELE, PPM1E, SP100, IFIH1, SIAH1, RUNDC3B, TRANK1, GPR3, TSPAN4, ANAPC11, BTN2A1, SYN1, NEXN, ENPP6, ISOC2, FRS2, POU2F2, MCM5, MYLK3, RAB33B, PINLYP, ZNF543, MRPL55, PPTC7, NFE2L2, C1S, TMEM52B, TNFAIP6, KRT78, CD55, MYO18B, C9orf152, SOD2, ARL2, PLAUR, OLR1, HDAC9, LGALS1, PGLYRP1, NCOA7, LAIR1, NUAK2, H1-3, SCAND1, GCH1, SYTL3, CLIC3, CRIP1, DGCR6L, PGLYRP2, H2BC26, ODAD1, PYGM, SULT2B1, ATP6V0E2, TNFRSF11B, IDO1, IQUB, TLR3, JOSD2, DUSP8, ADISSP, TRIM5, RTP4, CTH, S100A16, SLA, OTUD1, CABP7, CLK1, GOLGA6C, HOGA1, ARHGEF6, ADAMTS4, NDUFA2, PLAT, ZNF385C, ARHGAP15, DNLZ, SSNA1, REM2, IFITM1, SCUBE2, RBM48, NUBP2, NICOL1, MSX2, RPA4, IPMK, SLC27A3, THAP1, RNF6, RICTOR, TCP11L2, EPSTI1, NECAP1, MS4A4A, DDIT3, EPC1, BMP2, DCUN1D3, TRIM36, KLHDC7B, NFKBIZ, NKD1, AOC2, TIMP1, RAP1GAP, SIX4, KMO, SMIM5, RHOD, RBM11, ZNF436, F12, SPDEF, RAB42, ITGA9, NDUFS7, APOBEC3F, WTAP, CFP, RIT1, C3AR1, IPCEF1, NLRC5, RNF19B, DNAJC27, MYNN, HLA-C, BCL6B, NUDT8, SLAMF8, ASNS, CSF2, ADCY5, SSTR2, FOXC2, GAS2L1, CDKL3, ESRRB, NCALD, CIDEC, ZNF79, CYP4F12, FERMT3, GADD45GIP1, SAMD9, IL1B, USP37, SCUBE1, RABGAP1L, ZNF280B, FCN1, SLC6A12, ZBTB34, INHBE, ANXA8, GBP5, CRIP2, MDM4, PRRX1, THEMIS2, ANXA8L1, PLEKHG7, CXCL1, TIAM2, IL10RA, SAC3D1, MZT2A, GMPR, CSF2RB, FBXW7, HBEGF, TRIM69, CASP10, NEURL3, HSD17B6, MYO1A, RGS16, PTPRC, GK, MARCO, CSF1R, NFKB2, PML, IFNB1, KHK, CCL20, LRP2, GNG10, SLC26A8, SERPINC1, PNPT1, BIN2, STAP1, TNFRSF9, TACC3, ITGA10, PROX1, DERL3, CNDP1, PDE4B, GBP1, BHLHE41, MBD3, NRG4, STMN4, ZCCHC3, TAF1L, MAP3K1, MB21D2, GEM, IER3, LRRC45, PNN, FCGR3B, LTF, ZDHHC12, GPX2, KLF11, SRFBP1, NBPF10, PDGFRB, ETFB, ZNF555, ZEB2, ZNF474, TLE4, CX3CL1, ULBP1, SLCO2A1, ZNF8, ZBTB1, DCHS1, HERC6, IRF7, HGFAC, TRIM14, CCDC13, PTRH1, BTK, TNF, CHRDL1, GPS1, DNAAF1, NOC4L, RBM44, BRICD5, SEC24A, HILPDA, CH25H, IFNL2, FAM174C, MXD1, SDC2, SNRNP25, PLBD1, MSL2, NAPSA, ZNF461, TAP1, ALDH16A1, MX2, FCGR2A, KRT16, IL6, CEACAM3, B3GNT7, ZBTB21, IER5, PARP10, TRIM25, PARP9, ACHE, LRRC32, RAB26, VAMP2, IFIT5, CCR1, RIMOC1, SOCS5, ZBTB20, UBASH3A, HRK, DEGS2, IFIT2, ADH6, GMFG, TAF7L, CTNNBIP1, PDGFRA, CDH16, TIE1, MRPL41, CYLD

Column: 40001_2022_865_MOESM10_ESM.xlsx-Sheet1-Unnamed_1
Caption: between miRNA regulators and common DEGs. Additional file 9: Table S8 and Additional file **10**  Additional file 10: Table S9. Parameters of miRNAs-DEGs interaction network
Genes (54): CCL20, CREB5, NR4A3, IRAK3, IER3, MT1A, HAS2, JUN, CD274, PLAUR, PTX3, BCL3, HIVEP1, IL6, MAFF, RAB26, ATF3, PRRX1, LIF, ZC3H12A, C5AR1, BACH2, PADI4, ADAMTS4, KLF11, S100P, FOS, TGFB3, NCOA7, CH25H, SOCS3, SOCS1, BCL2A1, PTGS2, NFKB2, TNFAIP6, IFIT2, APOBEC3A, MMP19, PPP1R15A, PNRC1, GEM, GIMAP2, PROK2, IL1B, SDC4, RGS16, RTP4, SERPINB9, MAP3K8, SLC11A1, HBEGF, KIF22, MYH11

Column: 40001_2022_865_MOESM3_ESM.xlsx-Sheet1-Table_S2_Differentially_expressed_genes_for_simple_steatosis
Caption: Additional file 3: Table S2. Differentially expressed genes for simple steatosis
Genes (413): FILIP1L, CD83, LIMK2, TPPP2, H1-4, RGS2, MAGEA10, CALCA, PPRC1, IRS2, SSX2, TGFB3, NFE2, ASPM, ETS2, LRRC31, GPM6B, PEG10, LAMC2, MYL6B, C5AR1, GRAP, RALGDS, THBS1, AMOT, CMTM2, IL24, SIK1, OSMR, GADD45B, ZFP1, BIRC3, TNIK, PFKFB3, SOX17, JAKMIP2, MT1A, TRIM51, CXCR4, THBD, LRRN3, GRAMD4, EGR3, CPOX, BCL3, SLC25A34, NR4A2, TEAD4, STAG3, TP53I3, SSX1, GEM, COQ10A, FRAT1, FMO1, KIF22, ARG2, RFX7, JUNB, LIF, LGALS4, IL33R, IRAK3, ZC3H12A, OR2J3, PNLIP, FSTL3, KRT80, ZSCAN26, IL2RA, PCDH18, TRIM15, AVPR1A, RTP3, TUBB6, ACTG2, SOCS2, RRS1, PTGS2, CSRNP1, GRIA3, MUC17, KLF5, MAP3K8, TMEM158, CRIPTO, GFPT2, CLCF1, CPLANE2, NCOA7, DEFA1, BTG2, TNFAIP6, PROK2, ADAMTS4, APOLD1, PDLIM3, LGI1, SNORC, CXCL6, CRYAA, IFIT2, FOSL1, KIAA0040, FOXO1, ACOT1, HOPX, H2AC21, MAPK4, EMP1, DEFB118, CYP27B1, ISM1, ANKS4B, OR4F5, LRIG3, ADAM19, METRN, LIN28B, KCNE4, PADI4, FPR1, MYOM1, EPHA1, CENPQ, RAPGEFL1, WNT5A, NOL4, DHODH, PHYHIPL, CCDC121, ABTB3, GAGE12J, C19orf44, PAQR7, DBP, FAM107A, SLC7A1, HSPB6, PIM1, DUX5, CCL20, SPSB1, TAGLN, H4C2, TRIM55, GAGE2B, CNN1, H1-1, IL18RAP, NINL, RASD1, HOMER1, ETV7, EPOP, H4C5, CACNG2, MSX1, KANK4, LIN7B, ACKR3, RBP5, NRG1, RASL10A, RTP4, F3, SERPINB2, GAGE5, GAGE12B, S100A12, STC1, GAGE4, SLC5A12, PTX3, GAGE2C, PRAMEF6, KCNK1, CDHR2, BACH2, CYP2F1, H2AC20, TCAP, GRHL1, CEBPD, TMEM233, IGFBP1, GAD2, TMPRSS2, ZFTRAF1, IL6, MMP19, LIPN, PHLDA1, FADS1, ZBTB21, AKAP14, KDM8, MTMR4, SOCS3, SPHK2, IL1RN, OLR1, OSCP1, SSX4B, ARID5B, OR4F29, PHC2, SERPINE1, SERTAD1, TBX10, LIN28A, OSGIN1, C11orf52, TBC1D2, SELL, EGR1, GADD45G, PRADC1, FAM47E, DNMT3L, CIMAP1C, CHRNB1, KRT222, GAGE12C, DMTN, GFRA3, RGS16, MYC, SBNO2, CIT, H3C3, SOCS1, CXCL8, CCL3, DEPP1, ANXA9, IL15RA, C2CD4A, FUOM, SDC4, SIRT4, ITLN2, CCDC167, DMRTA1, WT1, NR4A3, ADAMTS1, SPRY4, SHD, CISH, IER3, GNAO1, CRISPLD2, CH25H, PAPPA, LRRC19, SLC2A3, APOBEC3A, ADGRG1, KLF6, ASCL2, TACSTD2, DPYSL3, MAB21L4, SPMIP6, GAGE7, DUX3, KCNK5, MYBPH, CCL2, FGF14, MOGAT1, URB2, ABCG8, CREB5, CDH15, FCAR, AFP, TBX3, SYN1, IL1B, PLAUR, ELF3, HAS2, ARL14, NOCT, PIM3, SIGLEC14, CDH19, JUN, SERPINB9, MYH11, P4HA1, PPP1R15A, CT47A7, ZFP36, CEBPA, TCAF2, TNFRSF10D, ZNHIT3, NCAM2, SKIDA1, MMP10, MTHFD2, FOSL2, TNFRSF12A, CXCL1, TIPE3, KBTBD3, ALDH1A3, TEDC1, CYP7A1, S100P, SLITRK3, OR4F3, PNRC1, TMEM169, NR4A1, CD160, SERPINB8, DPPA3, RGCC, RMND1, MOGAT2, SBK2, CSF3, FAM124B, HDC, FJX1, GINS2, LCN2, CDC42EP3, KLF11, FPR2, HEXIM2, NAGS, NPTX2, ATF3, MCEMP1, ORAI3, TEF, PPAN, GIMAP2, CSTA, CHSY3, FCGR1A, P2RY2, GAGE12F, MAP1B, MAFF, HIVEP1, CD274, TMEM98, ZC3H13, ZFYVE27, SLC12A1, OXCT2, FOSB, ELFN1, RNF43, LONRF2, MCAM, IER5L, PRKCZ, RAB26, OR2L8, RRP12, S100A8, BCL2A1, LDLR, KLF4, SIPA1L2, TRHDE, ABCC6, FZD7, HBEGF, PLSCR1, GPRC5A, OR1M1, IGFBP2, EPHA2, NIBAN1, FOXC1, BRCA1, C2CD4B, NFKB2, OR4F21, FBXO2, FCGR2A, RPRD1B, ZNF385B, SEC14L3, SLC11A1, ZNF878, GCK, VCAN, MREG, CCDC150, EVA1C, RGS1, BEND3, OR11H12, CLGN, RND1, CCN1, KIR2DL3, FOS, PRSS3, C2orf66, PRRX1, MMP9, ESPNL, SEMA4B

Column: 40001_2022_865_MOESM5_ESM.xlsx-Sheet1-Table_S3_Common_differentially_expressed_genes_of_SS_NASH_and_COVID-19_n_62
Caption: microarray gene expression datasets from the NCBI GEO database. First, the COVID-19 dataset has 10**5**  Additional file 5: Table S4. Common differentially expressed genes of SS, NASH, and COVID-19 (n = 62)
Genes (11): JUN, PRRX1, PADI4, ATF3, ZC3H12A, NR4A3, CCN1, PTGS2, RGS16, ADAMTS4, ANXA9

Column: 40001_2022_865_MOESM5_ESM.xlsx-Sheet1-Unnamed_1
Genes (10): MAP3K8, TGFB3, CH25H, FOS, MMP19, IRAK3, NFE2, NFKB2, IFIT2, BCL2A1

Column: 40001_2022_865_MOESM5_ESM.xlsx-Sheet1-Unnamed_2
Genes (10): RAB26, GADD45B, PLAUR, CSF3, SOCS1, SOCS3, MYH11, KIF22, BCL3, MT1A

Column: 40001_2022_865_MOESM5_ESM.xlsx-Sheet1-Unnamed_3
Genes (10): C5AR1, KLF11, PPP1R15A, SDC4, IL1B, LIF, SLC11A1, TNFAIP6, MAFF, CCL20

Column: 40001_2022_865_MOESM5_ESM.xlsx-Sheet1-Unnamed_4
Genes (9): IER3, HIVEP1, APOBEC3A, PTX3, RTP4, PROK2, S100P, SERPINB9, HBEGF

Column: 40001_2022_865_MOESM5_ESM.xlsx-Sheet1-Unnamed_5
Genes (9): CREB5, NCOA7, GIMAP2, BACH2, GEM, CD274, HAS2, PNRC1, IL6

Column: 40001_2022_865_MOESM8_ESM.xlsx-Sheet1-Table_S7_PPI_network_parameters; 40001_2022_865_MOESM8_ESM.xlsx-Sheet1-Unnamed_1
Caption: between common DEGs. The PPI network of common DEGs consisted of 42 nodes and 14**8**  Additional file 8: Table S7. PPI network parameters
Genes (42): CCN1, PTGS2, TGFB3, PADI4, MAFF, CCL20, SDC4, CSF3, NR4A3, MYH11, HBEGF, RTP4, JUN, NFKB2, IFIT2, CREB5, C5AR1, LIF, BCL3, ZC3H12A, SLC11A1, IER3, NFE2, TNFAIP6, CD274, PTX3, PLAUR, IL6, PROK2, IL1B, GADD45B, BACH2, MAP3K8, SOCS1, ATF3, PPP1R15A, SOCS3, BCL2A1, ADAMTS4, HAS2, IRAK3, FOS
